Source: Rummagene, which extracts columns of genes from supplementary tables. Genes are given as human symbols even where the study used another organism, and not in the table's order.

Genes (32): CSF1R, KIR2DL4, KIR2DL1, KIR2DL3, CD79A, KIR3DL3, CD2, HLA-DRA, IL10, CCL2, KIR3DL1, CCR7, CD3D, ITGAM, KIR3DL2, IRF5, PTGS2, NOS2, CD19, MS4A4A, HLA-DPA1, CD163, CEACAM8, CD3E, CD8A, HLA-DPB1, CD86, HLA-DQB1, CD8B, VSIG4, KIR2DS4, CD68
Column: fmolb-09-984564.nxml--Gene_markers; fmolb-09-984564.pdf-7-Unnamed_1
Caption: macrophages (TAMs), M1 macrophages, M2 macrophages, neutrophils, natural killer (NK) cells, and dendritic cells (**Table 1**)  Correlation analysis between PTK2 and gene markers of immune cells in breast cancer by TIMERPuritypCD19CD79ACD3DCD3ECD2CD8ACD8BCD86CSF1RCCL2CD68IL10IRF5PTGS2NOS2CD163VSIG4MS4A4ACEACAM8ITGAMCCR7KIR2DL1KIR2DL3KIR2DL4KIR3DL1KIR3DL2KIR3DL3KIR2DS4HLA-DPB1HLA-DQB1HLA-DRAHLA-DPA1

Paper: PMC9751198
